Paper: PMC4240923
Gene lists read by software from the paper's tables and supplementary files (Rummagene). Names were converted to human gene symbols, whatever the organism studied; row order is not kept.

Column: mmc2.xlsx-Table_S1-_Gene_expression_array-Unnamed_3
Caption: Supplementary tables
Genes (119): ACE2, AGR3, AKAP14, AMN, APEH, ASB9, BMP15, CA5A, CACNG6, CCDC126, CCL2, CCL3, CD84, CDKN2B, CELF4, CFAP74, CIMIP4, CLCN2, CLCN5, CNTN3, COG2, CPEB3, CPEB4, CYP3A4, CYP3A5, CYP3A7, DEFB126, DOCK4, EEF1A2, EFNB3, EIF4B, EPHA4, ERBB4, ESPN, FAM81A, FGF12, GARNL3, GNGT1, GRAMD1B, GRID1, GRPEL1, GYG2, H1-5, HEY2, HOXC10, HPDL, IFI6, IGFL2, IKZF2, IL1B, IPO5, ITGB8, ITPK1, JAKMIP3, KATNAL2, KCNK10, KCTD14, KLHL1, LARP7, LIAS, LMO2, LNX1, LPGAT1, LRRTM4, LYG2, MAP2, MECOM, MFAP3L, MLF1, MOGAT1, MTMR3, NLRP12, NRG1, NUBPL, NYNRIN, OLFML2A, PABIR3, PCDHB12, PDZD2, PLCB1, PLEKHA6, PPP2R2C, PRX, RAB3IL1, RELL2, RIPK4, RPL9, RPLP0, RUFY2, RUNX1T1, SASH1, SCN1B, SERPIND1, SHC2, SIAE, SLC23A1, SLC44A5, SMPX, SOX2, SPAG17, SPTLC3, SPTSSB, ST6GAL1, ST8SIA4, TAFA2, TDRD12, TEX15, TICRR, TP73, TRIB2, TRIM46, UTS2, ZCCHC7, ZFP30, ZNF224, ZNF404, ZNF44, ZNF510, ZSWIM5
